Paper: PMC3697994
Gene lists read by software from the paper's tables and supplementary files (Rummagene). Names were converted to human gene symbols, whatever the organism studied; row order is not kept.

Column: 1750-2187-8-7.pdf-18-DUBs; 1750-2187-8-7.nxml--DUBs
Caption: known deubiquitinating enzymes (DUBs) of TRAFs include: (1) ubiquitin-specific proteases, such as CYLD, USP2a, USP**4**  Deubiquitinating enzymes that target TRAFsUbiquitin-specific proteasesCYLDUSP2aUSP4USP20USP25Ovarian tumor (OTU) family of DUBsDUBA (OTUD5)OTUB1OTUB2A20Novel cellular DUBsMCPIP1
Genes (8): CYLD, OTUB1, OTUB2, TNFAIP3, USP20, USP25, USP4, ZC3H12A

Column: 1750-2187-8-7.nxml--Receptors
Genes (19): CD27, CD40, EDA2R, EDAR, FAS, NGFR, TNFRSF10A, TNFRSF11A, TNFRSF13B, TNFRSF13C, TNFRSF14, TNFRSF17, TNFRSF18, TNFRSF1A, TNFRSF1B, TNFRSF21, TNFRSF25, TNFRSF4, TNFRSF8
